Paper: PMC11061605
Gene lists read by software from the paper's tables and supplementary files (Rummagene). Names were converted to human gene symbols, whatever the organism studied; row order is not kept.

Column: ccr-23-3477_supplementary_figure_s4_suppfs4.pdf-0-CXCL10
Genes (8): CXCL13, CXCL9, CXCL11, CXCL2, CXCL16, CXCL8, CXCL3, CXCL1
